Paper: PMC4642487
Gene lists read by software from the paper's tables and supplementary files (Rummagene). Names were converted to human gene symbols, whatever the organism studied; row order is not kept.

Column: cln-70-11-738.nxml--Gene
Caption: the gene expressions in AS, RA and control serum-treated MG63 cells are listed in **Table 4**  P values for comparisons of gene expression among the ankylosing, rheumatoid arthritis and control serum-treated MG63 cellsGenePPARDfra-1MMP7OPGRANKL
Genes (6): FOSL1, GAPDH, MMP7, PPARD, TNFRSF11B, TNFSF11

Column: cln-70-11-738.nxml--Unnamed_0
Genes (5): FOSL1, MMP7, PPARD, TNFRSF11B, TNFSF11
